Paper: PMC10730614
Source: Rummagene, which extracts columns of genes from supplementary tables. Genes are given as human symbols even where the study used another organism, and not in the table's order.

Column: 41598_2023_49985_MOESM2_ESM.xlsx-Sheet1-Table_S1_The_set_of_lysosome_related_genes
Caption: Enrichment Analysis (GSEA) (http://www.gsea-msigdb.org/gsea/downloads.jsp), then 550 LRGs were obtained after removing duplicates (Supplementary Table **S1**)  Supplementary Table S1
Genes (546): ACBD5, ACHE, ACKR3, ACR, ACRBP, ADM, ADPRH, ADRB2, AHI1, AKT1, AMBRA1, ANGPT1, ANKRD13A, ANKRD13B, ANKRD13D, ANXA2, AP2A1, AP2A2, AP2B1, AP2M1, AP2S1, AP3B1, AP3D1, AP3M1, AP4M1, APELA, APLN, ARC, ARF1, ARFIP2, ARL8B, ARR3, ARRB1, ARRB2, ATAD1, ATG10, ATG101, ATG12, ATG13, ATG14, ATG16L1, ATG16L2, ATG2A, ATG2B, ATG3, ATG4B, ATG4D, ATG5, ATG7, ATG9A, ATG9B, ATP10B, ATP13A2, ATP2A2, ATP6V0A1, ATP6V0A2, ATP6V0B, ATP6V0C, ATP6V0D1, ATP6V0D2, ATP6V0E1, ATP6V0E2, ATP6V1A, ATP6V1B1, ATP6V1B2, ATP6V1C1, ATP6V1C2, ATP6V1D, ATP6V1E1, ATP6V1E2, ATP6V1G1, ATP6V1G2, ATP6V1H, ATP8B3, ATXN2, AUP1, B4GALT1, BAG3, BECN1, BECN2, BLOC1S1, BLOC1S2, BNIP3, BNIP3L, BORCS5, BORCS6, BORCS7, BORCS8, BSG, C9orf72, CACNG2, CACNG3, CACNG4, CACNG5, CACNG7, CACNG8, CALCOCO2, CALCRL, CALM1, CALR, CALY, CAPN1, CAPNS1, CASP3, CAV1, CAV3, CBL, CCDC136, CD36, CD46, CD63, CD81, CD9, CDC37, CDK5, CDK5R1, CEACAM1, CERS1, CFAP65, CHMP1A, CHMP1B, CHMP2A, CHMP2B, CHMP3, CHMP4A, CHMP4B, CHMP4C, CHMP5, CHMP6, CHMP7, CLEC16A, CLN3, CLTC, CLU, CNTN2, CSF1R, CTSA, CTSD, CXCL8, CXCR1, CXCR2, DCN, DDRGK1, DKK1, DKKL1, DLG4, DNM1, DNM2, DNM3, DRD2, DRD3, DRD4, DTNBP1, EEF1A1, EEF1A2, EFNB2, EGF, EGFR, EHMT2, EI24, ELAPOR1, EMC6, EPG5, EPM2A, EQTN, ERN1, EXOC1, EXOC4, EXOC7, EXOC8, EZR, FAM170B, FCER1G, FEZ1, FEZ2, FLOT1, FLOT2, FMR1, FTH1, FTL, FYCO1, GAA, GABARAP, GABARAPL1, GABARAPL2, GAPDH, GBA1, GCC2, GFAP, GGA3, GH1, GNAI3, GNLY, GNPTAB, GNPTG, GPSM1, GRB2, GREM1, GRIA1, GRK2, GRK3, GRK4, GRN, GSG1L, GTF2H2, GZMB, GZMH, HDAC10, HDAC6, HEXB, HGS, HIF1A, HMOX1, HPCA, HSP90AA1, HSPA8, HSPB8, HTR1B, HTR2B, HTRA2, HTT, HUWE1, HYAL3, IFT20, IFT88, IKBKG, IL4, ILRUN, INSR, IRGM, ITGB1, ITGB2, ITGB3, IZUMO1, KDR, KLHL3, KXD1, LACRT, LAMP1, LAMP2, LAPTM4B, LAPTM5, LARP1, LDLRAP1, LEPROT, LEPROTL1, LGALS8, LHCGR, LILRB1, LILRB4, LIX1, LIX1L, LMBRD1, LRBA, LRP1, LRPAP1, LRRC8A, LRRC8E, LRRK2, LRRTM1, LRRTM2, LRSAM1, LZTS1, M6PR, MAGI2, MAP1LC3A, MAP1LC3B, MAP1LC3B2, MAP1LC3C, MAP3K7, MAPK3, MAPK8, MCOLN1, MET, MFGE8, MFN2, MFSD8, MKLN1, MOAP1, MT3, MTM1, MTMR14, MTMR2, MTMR3, MTMR8, MTOR, MVB12A, NAGPA, NBR1, NCOA4, NECAB2, NEDD4, NKG7, NOD1, NOD2, NPC1, NRBP2, NSFL1C, NTF3, NUMB, NUPR1, OGT, OPHN1, OPTN, PACS2, PAFAH1B2, PCSK4, PCSK9, PDGFRA, PGAM5, PHB2, PHF23, PICALM, PICK1, PIK3C2B, PIK3C3, PIK3CA, PIK3R4, PIKFYVE, PINK1, PIP4K2A, PIP4K2B, PIP4K2C, PITHD1, PJVK, PLA1A, PLAA, PLCG2, PLEKHM1, PLK3, POLDIP2, PPP3R1, PPP3R2, PRF1, PRKAA2, PRKACA, PRKCA, PRKCB, PRKN, PSEN1, PTPN23, QSOX1, RAB19, RAB1A, RAB1B, RAB23, RAB31, RAB33B, RAB35, RAB3GAP1, RAB3GAP2, RAB43, RAB5A, RAB6A, RAB7A, RALA, RALB, RAMP1, RAMP2, RAMP3, RB1CC1, RETREG1, RETREG2, RETREG3, RHEB, RIMOC1, RIN3, RIPK2, RND2, RNF19B, RNF213, RNF31, RNF41, RNF5, RSPO1, RUBCN, RUBCNL, RUFY4, SAG, SCARB2, SCFD1, SCOC, SCRIB, SCYL2, SDCBP, SEC22B, SELE, SERPINA5, SERPINB1, SESN1, SESN2, SESN3, SFRP4, SH3GLB1, SH3GLB2, SH3KBP1, SIRT1, SLC15A4, SLC25A4, SLC25A5, SLC38A9, SLC46A3, SMCP, SMCR8, SMG1, SMURF1, SNAP25, SNAP29, SNAPIN, SNCA, SNF8, SNRNP70, SNX1, SNX14, SNX16, SNX18, SNX30, SNX32, SNX4, SNX5, SNX6, SNX7, SORL1, SORT1, SPAAR, SPACA1, SPACA3, SPACA6, SPATA33, SPG11, SPTLC1, SPTLC2, SQSTM1, SRC, SRGN, STAM, STAM2, STBD1, STING1, STUB1, STX12, STX17, STXBP2, SUPT5H, SYK, SYNPO2, TAFAZZIN, TBC1D12, TBC1D14, TBC1D25, TBC1D5, TBK1, TCIRG1, TECPR1, TEKT3, TEX101, TEX264, TFRC, TIAL1, TIGAR, TMEM106B, TMEM175, TMEM190, TMEM225, TMEM39A, TMEM41B, TMEM50A, TMEM50B, TMEM74, TMEM95, TNP2, TOM1, TOMM7, TP53, TP53INP1, TP53INP2, TRAPPC8, TREX1, TRIM13, TRIP11, TSC1, TSC2, TSG101, UBA5, UBAP1, UBQLN1, UBQLN2, UBQLN4, UBXN2A, UBXN2B, UBXN6, UCHL1, UFC1, UFL1, UFM1, ULK1, ULK2, ULK3, USP30, USP36, UVRAG, VAMP7, VAMP8, VCP, VDAC1, VEGFA, VIPAS39, VMP1, VPS13B, VPS13C, VPS13D, VPS16, VPS25, VPS26A, VPS26B, VPS28, VPS33A, VPS33B, VPS35, VPS36, VPS37A, VPS37B, VPS37C, VPS37D, VPS39, VPS41, VPS4A, VPS4B, VTA1, VTI1A, VTI1B, WAC, WDFY3, WDR24, WDR45, WDR45B, WDR54, WDR81, WIPI1, WIPI2, WNT3A, YOD1, ZFYVE1, ZFYVE16, ZFYVE26, ZPBP
